Source: Rummagene, which extracts columns of genes from supplementary tables. Genes are given as human symbols even where the study used another organism, and not in the table's order.

Genes (6): APOC1 CACNA1A LRIG1 NECTIN2 TOMM40 APOE
Column: jad-82-jad210145.nxml--Gene
Caption: inflation = 1.03, which were found to be associated with LOAD in previous studies (**Table 2**)  Top-ranked genome-wide association results in the Korean discovery sample (p < 5×10–5) and their replication in Japanese and meta-analysesAll samples (CN/AD)APOETOMM40PVRL2APOC1APOE ɛ4 non- carrier (CN/AD)CACNA1ALRIG1APOE ɛ4 carrier (CN/AD)

Paper: PMC8461686
